Paper: PMC11344801
Source: Rummagene, which extracts columns of genes from supplementary tables. Genes are given as human symbols even where the study used another organism, and not in the table's order.

Column: 41540_2024_418_MOESM2_ESM.xls-Table_3_subsystem_enzymes-Unique_enzymes_per_subsystem
Genes (29): ALDOA, ALDOB, ALDOC, BPGM, CFAP410, ENO1, ENO2, ENO3, GPI, HCN3, LDHA, LDHAL6A, LDHAL6B, LDHB, LDHC, LOC112694756, PFKL, PFKM, PFKP, PGAM1, PGAM2, PGAM4, PGM1, PGM2, PGM5, PKLR, PKM, TMEM54, UEVLD

Column: 41540_2024_418_MOESM2_ESM.xls-Table_3_subsystem_enzymes-Unnamed_1
Genes (14): ACO1, ACO2, FH, IDH1, IDH2, IREB2, MDH2, SDHA, SDHB, SDHC, SDHD, SUCLA2, SUCLG1, SUCLG2

Column: 41540_2024_418_MOESM2_ESM.xls-Table_3_subsystem_enzymes-Unnamed_2
Genes (18): G6PD, H6PD, PFKL, PFKM, PFKP, PGLS, PGM1, PGM2, PRPS1, PRPS1L1, PRPS2, RPE, RPEL1, RPIA, TALDO1, TKT, TKTL1, TKTL2

Column: 41540_2024_418_MOESM2_ESM.xls-Table_3_subsystem_enzymes-Unnamed_3; 41540_2024_418_MOESM2_ESM.xls-nucleotide_metabolism-unique_enzyme
Genes (61): ACAD8, ACAD9, ACADM, ACADVL, ACOX3, ADSL, ADSS1, ADSS2, AK1, AK2, AK3, AK4, AK5, AK6, AK7, AK8, AK9, ALDH1A3, ALDH3A1, ALDH3B2, APRT, ATIC, CMPK1, DCK, DTYMK, GART, GUK1, HK1, HK2, HK3, HKDC1, HPRT1, NME1, NME1-NME2, NME2, NME3, NME4, NME5, NME6, NME7, PAICS, PFAS, PKLR, PKM, PNP, PPAT, RRM1, RRM2, RRM2B, SLC25A19, SLC28A2, SLC28A3, SLC29A1, SLC29A2, TAF9, TNRC6B, TXN, TXN2, TXNRD1, TXNRD2, TXNRD3

Column: 41540_2024_418_MOESM2_ESM.xls-Table_3_subsystem_enzymes-Unnamed_4
Genes (30): AGPAT3, AGPAT4, CPT1A, CPT1B, CPT1C, CPT2, CRAT, CROT, EGFR, ELOVL2, ELOVL5, ELOVL6, ESCO1, ESCO2, HYAL3, LPCAT3, LPCAT4, LPGAT1, MBOAT2, MBOAT7, OXSM, PNPLA3, SLC22A1, SLC22A4, SLC22A5, SLC22A9, SLC25A20, SLC25A29, SLC33A1, TAFAZZIN

Column: 41540_2024_418_MOESM2_ESM.xls-Table_3_subsystem_enzymes-Unnamed_5
Genes (24): ACACA, ACACB, ACOT2, ACOT4, ACOX1, ACOX3, ACSBG1, ACSBG2, ACSL1, ACSL3, ACSL4, ACSL5, ACSL6, ALDH3A2, CPT1A, CPT1B, CPT1C, CPT2, FASN, MECR, MEIKIN, PECR, SLC25A20, SLC27A2

Column: 41540_2024_418_MOESM2_ESM.xls-Table_3_subsystem_enzymes-Unnamed_6
Genes (94): AADAC, ABHD12, ABHD5, ABHD6, ACER1, ACER2, ACER3, ADH1A, ADH1B, ADH1C, ADH4, ADH5, ADH6, ADH7, AGK, AGPAT1, AGPAT2, AGPAT3, AGPAT4, AGPAT5, AKR1A1, AKR1B1, AKR1B10, ASAH1, ASAH2, CEL, CEPT1, CERS1, CERS2, CERS3, CERS4, CERS5, CERS6, CHPT1, DAGLA, DAGLB, DBP, DEGS1, DEGS2, DGKA, DGKB, DGKD, DGKE, DGKG, DGKH, DGKI, DGKK, DGKQ, DGKZ, GK, GK2, GK3, GK5, GLB1, GLB1L, GPD1, GPD1L, GPD2, LCLAT1, LCT, LIPC, LIPE, LIPF, LIPG, LPIN1, LPIN2, LPIN3, MBOAT1, MBOAT2, MGLL, PCYT2, PLPP1, PLPP2, PLPP3, PLPP4, PLPP5, PLPPR2, PLPPR3, PLPPR4, PNLIP, PNLIPRP1, PNLIPRP2, PNLIPRP3, PNPLA2, PNPLA3, PNPLA4, SELENOI, SGMS1, SGMS2, SGPL1, SGPP1, SPHK1, SPHK2, TMPPE

Column: 41540_2024_418_MOESM2_ESM.xls-Table_3_subsystem_enzymes-Unnamed_7; 41540_2024_418_MOESM2_ESM.xls-aa_metabolism-unique_enzymes
Genes (68): AADAT, AASS, ABAT, ACADS, ACADSB, ACSS1, ACSS2, ACSS3, ALAS1, ALAS2, ALDH1A3, ALDH3A1, ALDH3B1, ALDH3B2, ALDH4A1, ALDH7A1, AMT, AOC1, AOC2, ATG9B, CA5A, CA5B, CKB, CKM, CKMT1A, CKMT2, CPNE7, CRYZ, CTH, DBH, DLD, DLST, DMGDH, GCSH, GLDC, GLUD1, GLUD2, GLUL, GOT1, GOT1L1, GOT2, IVD, LEFTY1, LGSN, MOXD1, NQO1, ODC1, OGDH, PDPR, PHGDH, PIPOX, PRODH, PRODH2, PSAT1, PSPH, PYCR1, PYCR2, PYCR3, SARDH, SCCPDH, SHMT1, SHMT2, TAT, TXNRD1, TXNRD2, TXNRD3, UBAC2, VPS29

Column: 41540_2024_418_MOESM2_ESM.xls-Table_3_subsystem_enzymes-Shared_enzymes
Genes (23): ACOX3, AGPAT3, AGPAT4, ALDH1A3, ALDH3A1, ALDH3B2, CPT1A, CPT1B, CPT1C, CPT2, MBOAT2, PFKL, PFKM, PFKP, PGM1, PGM2, PKLR, PKM, PNPLA3, SLC25A20, TXNRD1, TXNRD2, TXNRD3

Column: 41540_2024_418_MOESM2_ESM.xls-complete_Δ10__inc_transport-rules
Genes (256): AADAT, AASS, ABAT, ABCC1, ABCC8, ABHD5, ACAA1, ACACB, ACADS, ACADSB, ACAT2, ACER3, ACO1, ACO2, ACOX3, ACSL4, ACSS3, ADHFE1, ADSS2, AGK, AK2, AK3, AK5, AKR1B1, AKR1C3, ALAD, ALAS1, ALDH1A2, ALDH3A1, ALDH3A2, ALDH3B1, ALDH4A1, ALDH7A1, ALDH9A1, ALDOC, AOC1, APRT, AQP6, AQP7, AQP9, ATG9B, ATIC, ATP5F1D, BTD, CA12, CA5B, CAT, CDS2, CEPT1, CERS4, CERT1, CHPT1, CKM, CMPK1, CPT1A, CPT2, CRAT, CROT, CRYZ, CTH, CYB5R4, CYP1B1, CYP27A1, CYP2E1, DBI, DCK, DCXR, DEGS1, DGKG, DGKZ, DHFR2, DLD, DMGDH, DTYMK, ELOVL5, ENO1, ETFB, ETFDH, FABP1, FASN, FDFT1, FH, FOLR1, G6PD, GALT, GART, GK5, GLTP, GLUD1, GLUL, GOT1, GOT2, GPD1, GPD1L, GPD2, GPI, GSR, GUK1, H6PD, HKDC1, HMGCR, HMGCS1, HPGD, HPRT1, HSD11B1, HSD17B6, IDH1, ISYNA1, IVD, LCT, LDHB, LHPP, MDH2, MGLL, MOXD1, MPC1, MPO, MTHFD1, MTHFD2, MTHFR, NAMPT, NDUFAB1, NME1-NME2, NMRK2, NQO1, ODC1, PAICS, PCYT2, PDPR, PECR, PFAS, PFKP, PGAM2, PGM1, PHGDH, PIPOX, PISD, PKM, PLCB1, PLCB4, PLPP1, PNP, PNPLA4, PPAT, PRODH, PRPS2, PSAT1, PTGDS, PTGES3, PTGIS, PYCR3, QDPR, RBP2, RDH11, RDH5, RPE, RPIA, RPP14, RRM2B, SARDH, SCD, SDHA, SFXN1, SGMS2, SGPL1, SGPP1, SHMT1, SHMT2, SLC11A1, SLC12A2, SLC12A7, SLC15A1, SLC16A1, SLC16A12, SLC16A2, SLC16A7, SLC16A8, SLC17A7, SLC19A1, SLC19A2, SLC19A3, SLC1A3, SLC1A4, SLC20A1, SLC22A2, SLC22A4, SLC22A5, SLC22A9, SLC24A1, SLC25A1, SLC25A10, SLC25A11, SLC25A14, SLC25A15, SLC25A16, SLC25A19, SLC25A20, SLC25A21, SLC25A3, SLC25A38, SLC25A5, SLC26A1, SLC26A3, SLC26A4, SLC26A6, SLC26A7, SLC27A1, SLC27A5, SLC27A6, SLC28A2, SLC28A3, SLC29A1, SLC29A4, SLC2A13, SLC2A3, SLC2A9, SLC33A1, SLC36A1, SLC37A4, SLC40A1, SLC43A1, SLC4A4, SLC4A7, SLC4A8, SLC5A1, SLC5A6, SLC6A12, SLC6A15, SLC6A6, SLC6A8, SLC6A9, SLC7A10, SLC7A2, SLC7A5, SLC7A6, SLC7A7, SLC7A8, SLC7A9, SLC8A3, SLC9A3, SLCO1A2, SLCO1B1, SLCO1B3, SLCO2A1, SLCO2B1, SORD, SPHK2, SUCLG1, TALDO1, TKTL1, TNRC6B, TXNRD2, UGP2, UGT1A8, VAPA, VPS29

Column: 41540_2024_418_MOESM2_ESM.xls-complete_Δ10__inc_transport-Column1
Genes (164): ABCA1, ABHD12, ABTB2, ACACA, ACADSB, ACADVL, ACO1, ACOX1, ACSBG1, ACSL3, ACSS2, ADH6, ADSL, ADSS1, AGPAT4, AK6, AKR1A1, ALAS2, ALDH1A1, ALDH2, ALDH3A1, ALDH3B2, ALDH9A1, ALDOB, AOC2, AQP10, AQP3, ASAH1, ATP5F1B, CA2, CA5A, CDS1, CEPT1, CERS5, CERT1, CKMT2, CPT1C, CPT2, CYB5R3, CYP1A1, CYP27A1, DBH, DBP, DEGS2, DGKA, DGKI, DHFR, DMGDH, EHHADH, ENO3, ETFA, FABP3, FOLR3, GCSH, GK2, GLB1L, GLUD2, GOT1L1, GOT2, GPD1, HADHB, HK1, HPGDS, IDH2, IREB2, KCNJ8, LDHA, LGSN, LIPE, LPIN2, MECR, MPC2, MTHFD1, MTHFD1L, MTHFD2L, NDUFS1, NME1, NME3, NMRK1, OGDH, PFKL, PGAM1, PGLS, PGM2, PGM5, PIPOX, PKLR, PLCH1, PPA2, PRODH2, PRPS1, PSPH, PTGES2, PYCR2, RBP1, RDH5, RDH8, RPEL1, SCARF2, SCCPDH, SCD5, SDHB, SELENOI, SFXN3, SGMS1, SLC11A2, SLC12A1, SLC12A4, SLC16A3, SLC16A6, SLC16A9, SLC17A3, SLC19A3, SLC1A5, SLC1A6, SLC20A2, SLC22A1, SLC22A3, SLC22A5, SLC24A2, SLC25A2, SLC25A29, SLC25A4, SLC25A42, SLC26A2, SLC26A8, SLC26A9, SLC27A2, SLC27A4, SLC28A3, SLC29A2, SLC29A4, SLC2A1, SLC37A4, SLC38A1, SLC38A4, SLC3A2, SLC43A2, SLC4A10, SLC4A4, SLC4A5, SLC5A1, SLC5A5, SLC6A14, SLC7A10, SLC7A5, SLC8A2, SLC9A1, SLCO1A2, SLCO1B1, SLCO1B3, SLCO2B1, SLCO3A1, SUCLG2, TAT, TKTL2, TMEM54, TPO, TXN2, TXNRD1, TXNRD2, TXNRD3, UBAC2, UCP1

Column: 41540_2024_418_MOESM2_ESM.xls-complete_Δ10__inc_transport-Column2
Genes (97): ABCC9, ABHD6, ACER1, ACOT2, ACSBG2, ACSL1, ACSL3, ACSS1, ADH1A, ADH6, AK1, AK6, ALDH1A3, ALDH1B1, ALDH3B2, ALDOA, AMT, AQP7, AQP7B, AQP8, ATP5PB, BPGM, CA9, CERS2, CKB, CPNE7, CPT1B, CYB5R1, CYP1A2, DGKD, DLST, ENO2, FOLR2, GK, GLB1, HK2, HSD17B4, MBOAT2, MTHFD1L, MTHFD2L, MYO5B, NDUFB4, NME2, NME4, PFKM, PGM2, PKLR, PLCD4, PLPPR2, PNPLA3, PRDX6, PRPS1L1, PRUNE1, PTGES, PYCR1, RDH12, RDH16, RRM1, SDHC, SLC12A5, SLC12A6, SLC16A1, SLC16A13, SLC16A7, SLC1A1, SLC22A1, SLC25A20, SLC25A27, SLC25A6, SLC26A1, SLC27A1, SLC29A2, SLC29A4, SLC2A8, SLC38A1, SLC38A2, SLC3A2, SLC40A1, SLC4A9, SLC51A, SLC5A3, SLC7A1, SLC7A2, SLC7A5, SLC8A1, SLC9A2, SLCO1B1, SLCO1B3, SLCO2A1, SPHK1, SUCLA2, TAT, TKT, TXNRD1, TXNRD3, UEVLD, VAPB

Column: 41540_2024_418_MOESM2_ESM.xls-complete_Δ10__inc_transport-Column3
Genes (64): ACAA2, ACER2, ACOX1, ACOX3, ACSBG2, ACSL3, ACSL6, ADH1A, ADH7, AGPAT5, AK7, ALDH1A3, ALDH9A1, AQP10, AQP3, ATP5F1E, CA14, CD36, CERS3, CFAP410, CKMT1A, CSNK1G2, CYB5R2, DGKH, EPX, ETFDH, GK3, GLDC, HCN3, HK3, KCNJ8, LDHC, LEFTY1, LIPG, LOC112694756, NDUFB2, NME5, PGAM4, PLCL1, PLPPR4, PPA1, RDH13, RLBP1, RRM2, SDHD, SLC12A6, SLC16A3, SLC1A2, SLC22A1, SLC25A29, SLC26A7, SLC27A2, SLC2A2, SLC38A2, SLC38A4, SLC4A5, SLC51B, SLC7A3, SLC7A5, SUCLG1, TAFAZZIN, TMPPE, TXNRD1, UCP3

Column: 41540_2024_418_MOESM2_ESM.xls-complete_Δ10__inc_transport-Column4
Genes (42): AADAC, ABCC8, ACSBG2, ACSL1, ACSL5, ADH1B, ADH7, AGPAT3, AK1, AK3, ALDH7A1, AQP5, ASAH2, ATP5MC2, CA6, CERS6, CKMT1B, CYB5R5, DGKB, DHRS4, LDHAL6A, LPCAT3, LPO, NDUFB7, NME7, PLCG1, PLPPR3, PPM1L, RRM2B, SDR16C5, SLC16A1, SLC16A10, SLC1A7, SLC22A4, SLC26A2, SLC27A2, SLC27A3, SLC2A10, SLC36A1, SLC38A4, SLC6A19, UCP2

Column: 41540_2024_418_MOESM2_ESM.xls-complete_Δ10__inc_transport-Column5
Genes (34): ACADM, ACSL1, ACSL6, ADH1B, ADH5, AGPAT2, AK5, AK9, AQP7, ATP5F1A, CA1, CERS1, DAGLA, DGKQ, FABP2, KCNJ11, LDHAL6B, LPGAT1, LPIN3, NDUFC1, NME6, PLCB2, PRKD1, RDH14, SDR16C5, SLC16A4, SLC26A9, SLC27A2, SLC36A1, SLC6A14, SLC6A19, SLC7A1, SLC7A10, TXN

Column: 41540_2024_418_MOESM2_ESM.xls-complete_Δ10__inc_transport-Column6
Genes (28): ABCC9, ACSL1, ACSL5, ACSL6, ADH4, ADH5, AK7, AK9, AQP3, ATP5MC3, DAGLB, DGKZ, DHRS4L2, FABP1, LPIN1, MBOAT1, MBOAT7, NAE1, NDUFS8, NME1, NME6, PLCE1, RRM1, SLC16A5, SLC26A11, SLC43A1, SLC6A14, SLC7A1

Column: 41540_2024_418_MOESM2_ESM.xls-complete_Δ10__inc_transport-Column7; 41540_2024_418_MOESM2_ESM.xls-complete_Δ10_-some_transport-Unnamed_20
Genes (24): ACSL5, ACSL6, ADH1C, AK3, AK4, AKR1B10, AQP2, ATP5PF, CA3, DGKE, ESCO1, FABP7, KCNJ11, LCLAT1, LIPC, NDUFS7, NME1, NME2, PLCZ1, PLPP2, RBP3, RRM2, SLC43A1, SLC7A7

Column: 41540_2024_418_MOESM2_ESM.xls-complete_Δ10__inc_transport-Column8; 41540_2024_418_MOESM2_ESM.xls-complete_Δ10_-some_transport-Unnamed_21
Genes (19): ACAD8, ACOT4, ADH4, AGPAT1, AK8, AQP4, ATP5MJ, CA4, CEL, DGKI, FABP5, MBOAT2, MEIKIN, NDUFB3, NME2, PLCH2, PLPP5, SLC7A3, SLC7A7

Column: 41540_2024_418_MOESM2_ESM.xls-complete_Δ10__inc_transport-Column9; 41540_2024_418_MOESM2_ESM.xls-complete_Δ10_-some_transport-Unnamed_22
Genes (17): ACSL5, ADH1C, AK5, AQP1, ATP5MC1, CA7, DGKK, EGFR, NDUFA8, PLCB3, PLPP3, PNLIP, SLC27A4, SLC43A2, SLC6A18, SLC7A3, TAF9

Column: 41540_2024_418_MOESM2_ESM.xls-complete_Δ10__inc_transport-Column10; 41540_2024_418_MOESM2_ESM.xls-complete_Δ10_-some_transport-Unnamed_23
Genes (13): AK9, AQP7B, ATP5F1C, CA5B, FABP6, MEIKIN, NDUFA1, OXSM, PLCL2, PLPP4, PNPLA2, SLC43A2, SLC7A3

Column: 41540_2024_418_MOESM2_ESM.xls-complete_Δ10__inc_transport-Column11; 41540_2024_418_MOESM2_ESM.xls-complete_Δ10_-some_transport-Unnamed_24
Genes (9): AGPAT3, AK4, ATP5MG, CA5A, FABP4, LIPF, NDUFA5, PLCD3, SLC43A2

Column: 41540_2024_418_MOESM2_ESM.xls-complete_Δ10__inc_transport-Column12; 41540_2024_418_MOESM2_ESM.xls-complete_Δ10_-some_transport-Unnamed_25
Genes (8): AK8, ATP5PD, CA8, FABP12, NDUFA10, PLCB1, PNLIPRP1, SLC33A1

Column: 41540_2024_418_MOESM2_ESM.xls-complete_Δ10__inc_transport-Column13; 41540_2024_418_MOESM2_ESM.xls-complete_Δ10_-some_transport-Unnamed_26
Genes (8): ACAD9, ATP5ME, CA13, ELOVL6, FABP9, NDUFA2, PLCD1, PNLIPRP3

Column: 41540_2024_418_MOESM2_ESM.xls-complete_Δ10__inc_transport-Column14; 41540_2024_418_MOESM2_ESM.xls-complete_Δ10_-some_transport-Unnamed_27
Genes (5): ATP5MK, ESCO2, NDUFB5, PLCG2, PNLIPRP2

Column: 41540_2024_418_MOESM2_ESM.xls-complete_Δ10_-some_transport-rules
Genes (246): AADAT, AASS, ABAT, ABCC8, ABHD5, ACAA1, ACACB, ACADS, ACADSB, ACAT2, ACER3, ACO1, ACO2, ACOX3, ACSL4, ACSS3, ADHFE1, ADSS2, AGK, AK2, AK3, AK5, AKR1B1, AKR1C3, ALAD, ALAS1, ALDH1A2, ALDH3A1, ALDH3A2, ALDH3B1, ALDH4A1, ALDH7A1, ALDH9A1, ALDOC, AOC1, APRT, AQP6, AQP9, ATG9B, ATIC, ATP5F1D, BTD, CA12, CA5B, CAT, CDS2, CEPT1, CERS4, CERT1, CHPT1, CKM, CMPK1, CPT1A, CPT2, CRAT, CROT, CRYZ, CTH, CYB5R4, CYP1B1, CYP27A1, CYP2E1, DCK, DCXR, DEGS1, DGKG, DGKZ, DHFR2, DLD, DMGDH, DTYMK, ELOVL5, ENO1, ETFB, ETFDH, FABP1, FASN, FDFT1, FH, FOLR1, G6PD, GALT, GART, GK5, GLUD1, GLUL, GOT1, GOT2, GPD1, GPD1L, GPD2, GPI, GSR, GUK1, H6PD, HKDC1, HMGCR, HMGCS1, HPGD, HPRT1, HSD11B1, HSD17B6, IDH1, ISYNA1, IVD, LCT, LDHB, LHPP, MDH2, MGLL, MOXD1, MPC1, MPO, MTHFD1, MTHFD2, MTHFR, NAMPT, NDUFAB1, NME1-NME2, NMRK2, NQO1, ODC1, PAICS, PCYT2, PDPR, PECR, PFAS, PFKP, PGAM2, PGM1, PHGDH, PIPOX, PISD, PKM, PLCB1, PLCB4, PLPP1, PNP, PNPLA4, PPAT, PRODH, PRPS2, PSAT1, PTGDS, PTGES3, PTGIS, PYCR3, QDPR, RBP2, RDH11, RDH5, RPE, RPIA, RPP14, RRM2B, SARDH, SCD, SDHA, SFXN1, SGMS2, SGPL1, SGPP1, SHMT1, SHMT2, SLC11A1, SLC12A2, SLC12A7, SLC15A1, SLC16A1, SLC16A12, SLC16A2, SLC16A7, SLC16A8, SLC17A7, SLC19A1, SLC19A2, SLC19A3, SLC1A3, SLC1A4, SLC20A1, SLC22A2, SLC22A4, SLC22A5, SLC22A9, SLC24A1, SLC25A1, SLC25A10, SLC25A11, SLC25A14, SLC25A15, SLC25A16, SLC25A19, SLC25A20, SLC25A21, SLC25A38, SLC25A5, SLC26A1, SLC26A3, SLC26A6, SLC26A7, SLC27A1, SLC27A5, SLC27A6, SLC28A2, SLC28A3, SLC29A1, SLC29A4, SLC2A13, SLC2A9, SLC33A1, SLC36A1, SLC37A4, SLC40A1, SLC43A1, SLC4A4, SLC4A7, SLC4A8, SLC5A1, SLC5A6, SLC6A12, SLC6A15, SLC6A6, SLC6A8, SLC7A2, SLC7A5, SLC7A6, SLC7A7, SLC7A8, SLC7A9, SLC8A3, SLC9A3, SLCO1A2, SLCO1B1, SLCO1B3, SLCO2A1, SLCO2B1, SORD, SPHK2, SUCLG1, TALDO1, TKTL1, TNRC6B, TXNRD2, UGP2, UGT1A8, VPS29

Column: 41540_2024_418_MOESM2_ESM.xls-complete_Δ10_-some_transport-Unnamed_14
Genes (158): ABCA1, ABHD12, ABTB2, ACACA, ACADSB, ACADVL, ACO1, ACOX1, ACSBG1, ACSL3, ACSS2, ADH6, ADSL, ADSS1, AGPAT4, AK6, AKR1A1, ALAS2, ALDH1A1, ALDH2, ALDH3A1, ALDH3B2, ALDH9A1, ALDOB, AOC2, AQP10, ASAH1, ATP5F1B, CA2, CA5A, CDS1, CEPT1, CERS5, CKMT2, CPT1C, CPT2, CYB5R3, CYP1A1, CYP27A1, DBH, DBP, DEGS2, DGKA, DGKI, DHFR, DMGDH, EHHADH, ENO3, ETFA, FABP3, FOLR3, GCSH, GK2, GLB1L, GLUD2, GOT1L1, GOT2, GPD1, HADHB, HK1, HPGDS, IDH2, IREB2, KCNJ8, LDHA, LGSN, LIPE, LPIN2, MECR, MPC2, MTHFD1, MTHFD1L, MTHFD2L, NDUFS1, NME1, NME3, NMRK1, OGDH, PFKL, PGAM1, PGLS, PGM2, PGM5, PIPOX, PKLR, PLCH1, PPA2, PRODH2, PRPS1, PSPH, PTGES2, PYCR2, RBP1, RDH5, RDH8, RPEL1, SCARF2, SCCPDH, SCD5, SDHB, SELENOI, SFXN3, SGMS1, SLC11A2, SLC12A1, SLC12A4, SLC16A3, SLC16A6, SLC16A9, SLC17A3, SLC19A3, SLC1A6, SLC20A2, SLC22A1, SLC22A3, SLC24A2, SLC25A2, SLC25A29, SLC25A4, SLC25A42, SLC26A2, SLC26A8, SLC26A9, SLC27A2, SLC27A4, SLC28A3, SLC29A2, SLC29A4, SLC37A4, SLC38A1, SLC38A4, SLC3A2, SLC43A2, SLC4A10, SLC4A4, SLC4A5, SLC5A1, SLC5A5, SLC7A10, SLC7A5, SLC8A2, SLC9A1, SLCO1A2, SLCO1B1, SLCO1B3, SLCO2B1, SLCO3A1, SUCLG2, TAT, TKTL2, TMEM54, TPO, TXN2, TXNRD1, TXNRD2, TXNRD3, UBAC2, UCP1

Column: 41540_2024_418_MOESM2_ESM.xls-complete_Δ10_-some_transport-Unnamed_15
Genes (91): ABCC9, ABHD6, ACER1, ACOT2, ACSBG2, ACSL1, ACSL3, ACSS1, ADH1A, ADH6, AK1, AK6, ALDH1A3, ALDH1B1, ALDH3B2, ALDOA, AMT, AQP7, AQP8, ATP5PB, BPGM, CA9, CERS2, CKB, CPNE7, CPT1B, CYB5R1, CYP1A2, DGKD, DLST, ENO2, FOLR2, GK, GLB1, HK2, HSD17B4, MBOAT2, MTHFD1L, MTHFD2L, MYO5B, NDUFB4, NME2, NME4, PFKM, PGM2, PKLR, PLCD4, PLPPR2, PNPLA3, PRDX6, PRPS1L1, PRUNE1, PTGES, PYCR1, RDH12, RDH16, RRM1, SDHC, SLC12A5, SLC16A1, SLC16A13, SLC16A7, SLC1A1, SLC22A1, SLC25A20, SLC25A27, SLC25A6, SLC26A1, SLC27A1, SLC29A2, SLC29A4, SLC38A2, SLC3A2, SLC40A1, SLC4A9, SLC51A, SLC5A3, SLC7A1, SLC7A2, SLC7A5, SLC8A1, SLC9A2, SLCO1B1, SLCO1B3, SPHK1, SUCLA2, TAT, TKT, TXNRD1, TXNRD3, UEVLD

Column: 41540_2024_418_MOESM2_ESM.xls-complete_Δ10_-some_transport-Unnamed_16
Genes (61): ACAA2, ACER2, ACOX1, ACOX3, ACSBG2, ACSL3, ACSL6, ADH1A, ADH7, AGPAT5, AK7, ALDH1A3, ALDH9A1, AQP10, AQP3, ATP5F1E, CA14, CD36, CERS3, CFAP410, CKMT1A, CYB5R2, DGKH, EPX, ETFDH, GK3, GLDC, HCN3, HK3, KCNJ8, LDHC, LEFTY1, LIPG, LOC112694756, NDUFB2, NME5, PGAM4, PLCL1, PLPPR4, PPA1, RDH13, RLBP1, RRM2, SDHD, SLC12A6, SLC16A3, SLC1A2, SLC22A1, SLC25A29, SLC26A7, SLC27A2, SLC38A4, SLC4A5, SLC51B, SLC7A3, SLC7A5, SUCLG1, TAFAZZIN, TMPPE, TXNRD1, UCP3

Column: 41540_2024_418_MOESM2_ESM.xls-complete_Δ10_-some_transport-Unnamed_17
Genes (39): AADAC, ABCC8, ACSBG2, ACSL1, ACSL5, ADH1B, ADH7, AGPAT3, AK1, AK3, ALDH7A1, AQP5, ASAH2, ATP5MC2, CA6, CERS6, CKMT1B, CYB5R5, DGKB, DHRS4, LDHAL6A, LPCAT3, LPO, NDUFB7, NME7, PLCG1, PLPPR3, RRM2B, SDR16C5, SLC16A1, SLC16A10, SLC1A7, SLC22A4, SLC26A2, SLC27A2, SLC27A3, SLC36A1, SLC6A19, UCP2

Column: 41540_2024_418_MOESM2_ESM.xls-complete_Δ10_-some_transport-Unnamed_18
Genes (32): ACADM, ACSL1, ACSL6, ADH1B, ADH5, AGPAT2, AK5, AK9, AQP7, ATP5F1A, CA1, CERS1, DAGLA, DGKQ, FABP2, KCNJ11, LDHAL6B, LPGAT1, LPIN3, NDUFC1, NME6, PLCB2, RDH14, SDR16C5, SLC16A4, SLC26A9, SLC27A2, SLC36A1, SLC6A14, SLC7A1, SLC7A10, TXN

Column: 41540_2024_418_MOESM2_ESM.xls-complete_Δ10_-some_transport-Unnamed_19
Genes (27): ABCC9, ACSL1, ACSL5, ACSL6, ADH4, ADH5, AK7, AK9, AQP3, ATP5MC3, DAGLB, DGKZ, DHRS4L2, FABP1, LPIN1, MBOAT1, MBOAT7, NAE1, NDUFS8, NME1, NME6, PLCE1, RRM1, SLC16A5, SLC26A11, SLC43A1, SLC7A1

Column: 41540_2024_418_MOESM2_ESM.xls-Δ10__central_metabolism-rules; 41540_2024_418_MOESM2_ESM.xls-central_with_rules_111023-rules
Genes (125): AADAT, AASS, ABAT, ABHD5, ACACB, ACADS, ACADSB, ACER3, ACO1, ACO2, ACOX3, ACSL4, ACSS3, ADSS2, AGK, AK2, AK3, AK5, AKR1B1, ALAS1, ALDH3A1, ALDH3A2, ALDH3B1, ALDH4A1, ALDH7A1, ALDOC, AOC1, APRT, ATG9B, ATIC, ATP5F1D, CA5B, CEPT1, CERS4, CHPT1, CKM, CMPK1, CPT1A, CPT2, CRAT, CROT, CRYZ, CTH, DCK, DEGS1, DGKG, DGKZ, DLD, DMGDH, DTYMK, ELOVL5, ENO1, FASN, FH, G6PD, GART, GK5, GLUD1, GLUL, GOT1, GOT2, GPD1, GPD1L, GPD2, GPI, GUK1, H6PD, HKDC1, HPRT1, IDH1, IVD, LCT, LDHB, LHPP, MDH2, MGLL, MOXD1, NDUFAB1, NME1-NME2, NQO1, ODC1, PAICS, PCYT2, PDPR, PECR, PFAS, PFKP, PGAM2, PGM1, PHGDH, PIPOX, PISD, PKM, PLPP1, PNP, PNPLA4, PPAT, PRODH, PRPS2, PSAT1, PYCR3, RPE, RPIA, RRM2B, SARDH, SDHA, SGMS2, SGPL1, SGPP1, SHMT1, SHMT2, SLC22A5, SLC22A9, SLC25A19, SLC25A20, SLC28A2, SLC28A3, SLC29A1, SPHK2, SUCLG1, TALDO1, TKTL1, TNRC6B, TXNRD2, VPS29

Column: 41540_2024_418_MOESM2_ESM.xls-Δ10__central_metabolism-Unnamed_14; 41540_2024_418_MOESM2_ESM.xls-central_with_rules_111023-Unnamed_14
Genes (83): ABHD12, ACACA, ACADSB, ACADVL, ACO1, ACOX1, ACSBG1, ACSL3, ACSS2, ADSL, ADSS1, AGPAT4, AK6, AKR1A1, ALAS2, ALDH3A1, ALDH3B2, ALDOB, AOC2, ASAH1, ATP5F1B, CA5A, CEPT1, CERS5, CKMT2, CPT1C, CPT2, DBH, DBP, DEGS2, DGKA, DGKI, DMGDH, ENO3, GCSH, GK2, GLB1L, GLUD2, GOT1L1, GOT2, GPD1, HK1, IDH2, IREB2, LDHA, LGSN, LIPE, LPIN2, MECR, NDUFS1, NME1, NME3, OGDH, PFKL, PGAM1, PGLS, PGM2, PGM5, PIPOX, PKLR, PPA2, PRODH2, PRPS1, PSPH, PYCR2, RPEL1, SCCPDH, SDHB, SELENOI, SGMS1, SLC22A1, SLC25A29, SLC28A3, SLC29A2, SUCLG2, TAT, TKTL2, TMEM54, TXN2, TXNRD1, TXNRD2, TXNRD3, UBAC2

Column: 41540_2024_418_MOESM2_ESM.xls-Δ10__central_metabolism-Unnamed_15; 41540_2024_418_MOESM2_ESM.xls-central_with_rules_111023-Unnamed_15
Genes (48): ABHD6, ACER1, ACOT2, ACSBG2, ACSL1, ACSL3, ACSS1, ADH6, AK1, AK6, ALDH1A3, ALDH3B2, ALDOA, AMT, ATP5PB, BPGM, CERS2, CKB, CPNE7, CPT1B, DGKD, DLST, ENO2, GK, GLB1, HK2, MBOAT2, NDUFB4, NME2, NME4, PFKM, PGM2, PKLR, PLPPR2, PNPLA3, PRPS1L1, PRUNE1, PYCR1, RRM1, SDHC, SLC25A20, SPHK1, SUCLA2, TAT, TKT, TXNRD1, TXNRD3, UEVLD

Column: 41540_2024_418_MOESM2_ESM.xls-Δ10__central_metabolism-Unnamed_16; 41540_2024_418_MOESM2_ESM.xls-central_with_rules_111023-Unnamed_16
Genes (35): ACER2, ACOX3, ACSBG2, ACSL3, ACSL6, ADH1A, AGPAT5, AK7, ALDH1A3, ATP5F1E, CERS3, CFAP410, CKMT1A, DGKH, GK3, GLDC, HCN3, HK3, LDHC, LEFTY1, LIPG, LOC112694756, NDUFB2, NME5, PGAM4, PLPPR4, PPA1, RRM2, SDHD, SLC25A29, SLC27A2, SUCLG1, TAFAZZIN, TMPPE, TXNRD1

Column: 41540_2024_418_MOESM2_ESM.xls-Δ10__central_metabolism-Unnamed_17; 41540_2024_418_MOESM2_ESM.xls-central_with_rules_111023-Unnamed_17
Genes (21): AADAC, ACSBG2, ACSL1, ACSL5, ADH7, AGPAT3, AK1, AK3, ASAH2, ATP5MC2, CERS6, CKMT1B, DGKB, LDHAL6A, LPCAT3, NDUFB7, NME7, PLPPR3, RRM2B, SLC22A4, SLC27A2

Column: 41540_2024_418_MOESM2_ESM.xls-Δ10__central_metabolism-Unnamed_18; 41540_2024_418_MOESM2_ESM.xls-central_with_rules_111023-Unnamed_18
Genes (18): ACADM, ACSL1, ACSL6, ADH1B, AGPAT2, AK5, AK9, ATP5F1A, CERS1, DAGLA, DGKQ, LDHAL6B, LPGAT1, LPIN3, NDUFC1, NME6, SLC27A2, TXN

Column: 41540_2024_418_MOESM2_ESM.xls-Δ10__central_metabolism-Unnamed_19; 41540_2024_418_MOESM2_ESM.xls-central_with_rules_111023-Unnamed_19
Genes (16): ACSL1, ACSL5, ACSL6, ADH5, AK7, AK9, ATP5MC3, DAGLB, DGKZ, LPIN1, MBOAT1, MBOAT7, NDUFS8, NME1, NME6, RRM1

Column: 41540_2024_418_MOESM2_ESM.xls-Δ10__central_metabolism-Unnamed_20; 41540_2024_418_MOESM2_ESM.xls-central_with_rules_111023-Unnamed_20
Genes (15): ACSL5, ACSL6, AK3, AK4, AKR1B10, ATP5PF, DGKE, ESCO1, LCLAT1, LIPC, NDUFS7, NME1, NME2, PLPP2, RRM2

Column: 41540_2024_418_MOESM2_ESM.xls-Δ10__central_metabolism-Unnamed_21; 41540_2024_418_MOESM2_ESM.xls-central_with_rules_111023-Unnamed_21
Genes (13): ACAD8, ACOT4, ADH4, AGPAT1, AK8, ATP5MJ, CEL, DGKI, MBOAT2, MEIKIN, NDUFB3, NME2, PLPP5

Column: 41540_2024_418_MOESM2_ESM.xls-Δ10__central_metabolism-Unnamed_22; 41540_2024_418_MOESM2_ESM.xls-central_with_rules_111023-Unnamed_22
Genes (10): ACSL5, ADH1C, AK5, ATP5MC1, DGKK, EGFR, NDUFA8, PLPP3, PNLIP, TAF9

Column: 41540_2024_418_MOESM2_ESM.xls-Δ10__central_metabolism-Unnamed_23; 41540_2024_418_MOESM2_ESM.xls-central_with_rules_111023-Unnamed_23
Genes (7): AK9, ATP5F1C, MEIKIN, NDUFA1, OXSM, PLPP4, PNPLA2

Column: 41540_2024_418_MOESM2_ESM.xls-Δ10__central_metabolism-Unnamed_24; 41540_2024_418_MOESM2_ESM.xls-central_with_rules_111023-Unnamed_24
Genes (5): AGPAT3, AK4, ATP5MG, LIPF, NDUFA5

Column: 41540_2024_418_MOESM2_ESM.xls-Δ10__central_metabolism-Unnamed_25; 41540_2024_418_MOESM2_ESM.xls-central_with_rules_111023-Unnamed_25
Genes (5): AK8, ATP5PD, NDUFA10, PNLIPRP1, SLC33A1

Column: 41540_2024_418_MOESM2_ESM.xls-Δ10__central_metabolism-Unnamed_26; 41540_2024_418_MOESM2_ESM.xls-central_with_rules_111023-Unnamed_26
Genes (5): ACAD9, ATP5ME, ELOVL6, NDUFA2, PNLIPRP3

Column: 41540_2024_418_MOESM2_ESM.xls-glycolysis_gluconeogenesis-Subtype_with_highest_average_flux
Genes (30): ALDOA, ALDOB, ALDOC, BPGM, CFAP410, ENO1, ENO2, ENO3, GDF15, GPI, HCN3, LDHA, LDHAL6A, LDHAL6B, LDHB, LDHC, LOC112694756, PFKL, PFKM, PFKP, PGAM1, PGAM2, PGAM4, PGM1, PGM2, PGM5, PKLR, PKM, TMEM54, UEVLD

Column: 41540_2024_418_MOESM2_ESM.xls-glycolysis_gluconeogenesis-rules
Genes (8): ALDOC, ENO1, GPI, LDHB, PFKP, PGAM2, PGM1, PKM

Column: 41540_2024_418_MOESM2_ESM.xls-glycolysis_gluconeogenesis-Unnamed_14
Genes (7): ALDOB, ENO3, LDHA, PFKL, PGAM1, PGM5, TMEM54

Column: 41540_2024_418_MOESM2_ESM.xls-glycolysis_gluconeogenesis-Unnamed_15
Genes (7): ALDOA, BPGM, ENO2, PFKM, PGM2, PKLR, UEVLD

Column: 41540_2024_418_MOESM2_ESM.xls-glycolysis_gluconeogenesis-Unnamed_16
Genes (5): CFAP410, HCN3, LDHC, LOC112694756, PGAM4

Column: 41540_2024_418_MOESM2_ESM.xls-TCA-subtype_with_highest_average_flux
Genes (15): ACO1, ACO2, FH, GDF15, IDH1, IDH2, IREB2, MDH2, SDHA, SDHB, SDHC, SDHD, SUCLA2, SUCLG1, SUCLG2

Column: 41540_2024_418_MOESM2_ESM.xls-TCA-rules
Genes (7): ACO1, ACO2, FH, IDH1, MDH2, SDHA, SUCLG1

Column: 41540_2024_418_MOESM2_ESM.xls-TCA-Unnamed_14
Genes (5): ACO1, IDH2, IREB2, SDHB, SUCLG2

Column: 41540_2024_418_MOESM2_ESM.xls-PPP-subtype_with_highest_average_flux
Genes (19): G6PD, GDF15, H6PD, PFKL, PFKM, PFKP, PGLS, PGM1, PGM2, PRPS1, PRPS1L1, PRPS2, RPE, RPEL1, RPIA, TALDO1, TKT, TKTL1, TKTL2

Column: 41540_2024_418_MOESM2_ESM.xls-PPP-rules
Genes (9): G6PD, H6PD, PFKP, PGM1, PRPS2, RPE, RPIA, TALDO1, TKTL1

Column: 41540_2024_418_MOESM2_ESM.xls-PPP-Unnamed_14
Genes (6): PFKL, PGLS, PGM2, PRPS1, RPEL1, TKTL2

Column: 41540_2024_418_MOESM2_ESM.xls-nucleotide_metabolism-rules
Genes (27): ADSS2, AK2, AK3, AK5, ALDH3A1, APRT, ATIC, CMPK1, DCK, DTYMK, GART, GUK1, HKDC1, HPRT1, NME1-NME2, PAICS, PFAS, PKM, PNP, PPAT, RRM2B, SLC25A19, SLC28A2, SLC28A3, SLC29A1, TNRC6B, TXNRD2

Column: 41540_2024_418_MOESM2_ESM.xls-nucleotide_metabolism-rules2
Genes (14): ACADVL, ADSL, ADSS1, AK6, ALDH3B2, HK1, NME1, NME3, PKLR, SLC28A3, SLC29A2, TXN2, TXNRD1, TXNRD3

Column: 41540_2024_418_MOESM2_ESM.xls-nucleotide_metabolism-rules3
Genes (8): AK1, AK6, ALDH1A3, HK2, NME2, NME4, RRM1, TXNRD1

Column: 41540_2024_418_MOESM2_ESM.xls-nucleotide_metabolism-rules4
Genes (5): ACOX3, AK7, HK3, NME5, RRM2

Column: 41540_2024_418_MOESM2_ESM.xls-nucleotide_metabolism-rules6
Genes (5): ACADM, AK5, AK9, NME6, TXN

Column: 41540_2024_418_MOESM2_ESM.xls-nucleotide_metabolism-rules7
Genes (5): AK7, AK9, NME1, NME6, RRM1

Column: 41540_2024_418_MOESM2_ESM.xls-nucleotide_metabolism-rules8
Genes (5): AK3, AK4, NME1, NME2, RRM2

Column: 41540_2024_418_MOESM2_ESM.xls-fatty_acid-subsystem_upregulated
Genes (25): ACACA, ACACB, ACOT2, ACOT4, ACOX1, ACOX3, ACSBG1, ACSBG2, ACSL1, ACSL3, ACSL4, ACSL5, ACSL6, ALDH3A2, CPT1A, CPT1B, CPT1C, CPT2, FASN, GDF15, MECR, MEIKIN, PECR, SLC25A20, SLC27A2

Column: 41540_2024_418_MOESM2_ESM.xls-fatty_acid-rules
Genes (9): ACACB, ACOX3, ACSL4, ALDH3A2, CPT1A, CPT2, FASN, PECR, SLC25A20

Column: 41540_2024_418_MOESM2_ESM.xls-fatty_acid-rules2
Genes (7): ACACA, ACOX1, ACSBG1, ACSL3, CPT1C, CPT2, MECR

Column: 41540_2024_418_MOESM2_ESM.xls-fatty_acid-rules3
Genes (5): ACOT2, ACSBG2, ACSL1, ACSL3, CPT1B

Column: 41540_2024_418_MOESM2_ESM.xls-lipid_metabolism-subsystem_upregulated
Genes (95): AADAC, ABHD12, ABHD5, ABHD6, ACER1, ACER2, ACER3, ADH1A, ADH1B, ADH1C, ADH4, ADH5, ADH6, ADH7, AGK, AGPAT1, AGPAT2, AGPAT3, AGPAT4, AGPAT5, AKR1A1, AKR1B1, AKR1B10, ASAH1, ASAH2, CEL, CEPT1, CERS1, CERS2, CERS3, CERS4, CERS5, CERS6, CHPT1, DAGLA, DAGLB, DBP, DEGS1, DEGS2, DGKA, DGKB, DGKD, DGKE, DGKG, DGKH, DGKI, DGKK, DGKQ, DGKZ, GDF15, GK, GK2, GK3, GK5, GLB1, GLB1L, GPD1, GPD1L, GPD2, LCLAT1, LCT, LIPC, LIPE, LIPF, LIPG, LPIN1, LPIN2, LPIN3, MBOAT1, MBOAT2, MGLL, PCYT2, PLPP1, PLPP2, PLPP3, PLPP4, PLPP5, PLPPR2, PLPPR3, PLPPR4, PNLIP, PNLIPRP1, PNLIPRP2, PNLIPRP3, PNPLA2, PNPLA3, PNPLA4, SELENOI, SGMS1, SGMS2, SGPL1, SGPP1, SPHK1, SPHK2, TMPPE

Column: 41540_2024_418_MOESM2_ESM.xls-lipid_metabolism-rules
Genes (23): ABHD5, ACER3, AGK, AKR1B1, CEPT1, CERS4, CHPT1, DEGS1, DGKG, DGKZ, GK5, GPD1, GPD1L, GPD2, LCT, MGLL, PCYT2, PLPP1, PNPLA4, SGMS2, SGPL1, SGPP1, SPHK2

Column: 41540_2024_418_MOESM2_ESM.xls-lipid_metabolism-rules2
Genes (17): ABHD12, AGPAT4, AKR1A1, ASAH1, CEPT1, CERS5, DBP, DEGS2, DGKA, DGKI, GK2, GLB1L, GPD1, LIPE, LPIN2, SELENOI, SGMS1

Column: 41540_2024_418_MOESM2_ESM.xls-lipid_metabolism-rules3
Genes (11): ABHD6, ACER1, ADH6, CERS2, DGKD, GK, GLB1, MBOAT2, PLPPR2, PNPLA3, SPHK1

Column: 41540_2024_418_MOESM2_ESM.xls-lipid_metabolism-rules4
Genes (9): ACER2, ADH1A, AGPAT5, CERS3, DGKH, GK3, LIPG, PLPPR4, TMPPE

Column: 41540_2024_418_MOESM2_ESM.xls-lipid_metabolism-rules5
Genes (7): AADAC, ADH7, AGPAT3, ASAH2, CERS6, DGKB, PLPPR3

Column: 41540_2024_418_MOESM2_ESM.xls-lipid_metabolism-rules6
Genes (6): ADH1B, AGPAT2, CERS1, DAGLA, DGKQ, LPIN3

Column: 41540_2024_418_MOESM2_ESM.xls-lipid_metabolism-rules7
Genes (5): ADH5, DAGLB, DGKZ, LPIN1, MBOAT1

Column: 41540_2024_418_MOESM2_ESM.xls-lipid_metabolism-rules8
Genes (5): AKR1B10, DGKE, LCLAT1, LIPC, PLPP2

Column: 41540_2024_418_MOESM2_ESM.xls-lipid_metabolism-rules9
Genes (5): ADH4, AGPAT1, CEL, DGKI, PLPP5

Column: 41540_2024_418_MOESM2_ESM.xls-aa_metabolism-rules
Genes (36): AADAT, AASS, ABAT, ACADS, ACADSB, ACSS3, ALAS1, ALDH3B1, ALDH4A1, ALDH7A1, AOC1, ATG9B, CA5B, CKM, CRYZ, CTH, DLD, DMGDH, GLUD1, GLUL, GOT1, GOT2, IVD, MOXD1, NQO1, ODC1, PDPR, PHGDH, PIPOX, PRODH, PSAT1, PYCR3, SARDH, SHMT1, SHMT2, VPS29

Column: 41540_2024_418_MOESM2_ESM.xls-aa_metabolism-Unnamed_14
Genes (23): ACADSB, ACSS2, ALAS2, ALDH3A1, AOC2, CA5A, CKMT2, DBH, DMGDH, GCSH, GLUD2, GOT1L1, GOT2, LGSN, OGDH, PIPOX, PRODH2, PSPH, PYCR2, SCCPDH, TAT, TXNRD2, UBAC2

Column: 41540_2024_418_MOESM2_ESM.xls-aa_metabolism-Unnamed_15
Genes (9): ACSS1, ALDH3B2, AMT, CKB, CPNE7, DLST, PYCR1, TAT, TXNRD3

Column: 41540_2024_418_MOESM2_ESM.xls-aa_metabolism-Unnamed_16
Genes (5): ALDH1A3, CKMT1A, GLDC, LEFTY1, TXNRD1

Column: 41540_2024_418_MOESM2_ESM.xls-carnitine_shuttle-subsystem_upregulated
Genes (31): AGPAT3, AGPAT4, CPT1A, CPT1B, CPT1C, CPT2, CRAT, CROT, EGFR, ELOVL2, ELOVL5, ELOVL6, ESCO1, ESCO2, GDF15, HYAL3, LPCAT3, LPCAT4, LPGAT1, MBOAT2, MBOAT7, OXSM, PNPLA3, SLC22A1, SLC22A4, SLC22A5, SLC22A9, SLC25A20, SLC25A29, SLC33A1, TAFAZZIN

Column: 41540_2024_418_MOESM2_ESM.xls-carnitine_shuttle-rules
Genes (7): CPT1A, CRAT, CROT, ELOVL5, SLC22A5, SLC22A9, SLC25A20

Column: 41540_2024_418_MOESM2_ESM.xls-carnitine_shuttle-rules2
Genes (5): AGPAT4, CPT1C, CPT2, SLC22A1, SLC25A29

Column: 41540_2024_418_MOESM2_ESM.xls-oxidative_phosphorylation-subsystem
Genes (58): ATP5F1A, ATP5F1B, ATP5F1C, ATP5F1D, ATP5F1E, ATP5MC1, ATP5MC2, ATP5MC3, ATP5ME, ATP5MF, ATP5MG, ATP5MJ, ATP5MK, ATP5PB, ATP5PD, ATP5PF, ATP5PO, COXFA4, LHPP, NDUFA1, NDUFA10, NDUFA11, NDUFA12, NDUFA13, NDUFA2, NDUFA3, NDUFA5, NDUFA6, NDUFA8, NDUFA9, NDUFAB1, NDUFB1, NDUFB10, NDUFB11, NDUFB2, NDUFB3, NDUFB4, NDUFB5, NDUFB6, NDUFB7, NDUFB8, NDUFB9, NDUFC1, NDUFC2, NDUFS1, NDUFS2, NDUFS3, NDUFS4, NDUFS5, NDUFS6, NDUFS7, NDUFS8, NDUFV1, NDUFV2, NDUFV3, PPA1, PPA2, PRUNE1
